Gene lists read by software from the paper's tables and supplementary files (Rummagene). Names were converted to human gene symbols, whatever the organism studied; row order is not kept.

Genes (11): CASP1, HPRT1, IL18, IL18BP, IL1RN, IL6, NLRP3, PPIB, PYCARD, RPLP0, TBP
Column: MI2020-8490908.nxml--Gene_symbol
Caption: The plasma concentration of measured cytokines (IL-1β, IL-18, IL-1Ra, and IL-18BP) is found in **Table 4**  Descriptive statistics of cytokine, mRNA, and caspase-1 dataCytokinesIL-1βIL-18IL-1RaIL-18BPmRNA expressionIL1ΒIL18IL1RNIL18BPNLRP3PYCARDCASP1IL6Caspase-1 enzymatic activity in monocytesUnstimulatedLPSPam3CSK4ATPLPS+ATP

Genes (11): ATP8A2, CASP1, IL18, IL18BP, IL1B, IL1RN, IL6, IL6R, IRF6, NLRP3, PYCARD
Column: MI2020-8490908.nxml--Sampling

Paper: PMC7091550
